Gene lists read by software from the paper's tables and supplementary files (Rummagene). Names were converted to human gene symbols, whatever the organism studied; row order is not kept.

Genes (7): CXCL8, DUSP1, IL1B, LGALS3BP, OAZ1, S100P, SAT1
Column: v1.xml-Table_2-Marker_performance_versus_control_group; v1.xml-Table_3-Marker_performance_versus_control_group

Genes (9): ACTB, CXCL8, DUSP1, GAPDH, IL1B, OAZ1, RPS9, S100P, SAT1
Column: v1.xml-Table_4-Gene_symbol

Paper: PMC3032819
